Paper: PMC13756607
Gene lists read by software from the paper's tables and supplementary files (Rummagene). Names were converted to human gene symbols, whatever the organism studied; row order is not kept.

Column: mmc1.docx-1-Marker_gene
Genes (27): THY1 PLAC8 MMP7 TTR GC PPY SFRP5 PCDH10 PRG4 CPA2 COL1A1 INS PRSS1 VWF CARTPT CPA1 GCG KRT19 REG1A IAPP CD93 LEPR CFTR IGF2 PDGFRB RGS10 SST

Column: mmc1.docx-4-GSE50244
Genes (19): REG1A REG1B IAPP PRSS1 CHGB PPP1CB OLFM4 INS CPA1 FOS GCG CPE SCG5 EEF1A1 TTR GNAS EGR1 FTL APP

Column: mmc1.docx-4-GSE38642
Genes (19): FLT3LG FTL NDUFA1 CTRB1 RPL5 CHGB PRSS1 REG1A SCG5 IAPP PSMB5 RPL41 SST GCG EEF1G TTR CLPS ALDH1A1 INS

Column: mmc1.docx-4-GSE41762
Genes (19): NDUFA1 MMP1 IAPP INS EGR1 SCG5 CHGB SLC17A7 CTRB1 FTL REG1A FLT3LG TTR ALDH1A1 SST CLPS GCG RPL41 PRSS1

Column: mmc1.docx-4-GSE164416
Genes (19): CLU IAPP SST FOS CHGB PPP1CB PRSS1 CELA3A CPA1 CPB1 CELA3B RPL34 PNLIP FTL TTR INS DDX5 GCG EGR1

Column: mmc1.docx-13-Gene; mmc1.docx-14-Gene
Genes (11): SORL1 CADM1 SYNE2 CASR PCSK1 HADH PRSS23 PDX1 TGFBR3 SYT13 G6PC2

Column: mmc1.docx-16-Gene
Genes (77): BTG2 GPC3 MET RIPK2 RASGRP1 FFAR2 FZD5 EDN1 SLC7A2 ATP2C1 NMI IFNGR2 KCNMB2 EIF2AK2 CCL2 TNFSF10 GCH1 IL10RA KLF6 IRAK2 IFNAR1 AHR SCN1B PCDH7 RELA ITGB8 NFKBIA NFKB1 F3 LAMP3 LYN IL15 HBEGF KCNJ2 NAMPT OSMR IRF1 PLAUR TPBG RNF144B CCL5 IL18 MYC CCL22 OLR1 TLR2 SLC31A2 RGS16 SPHK1 ICOSLG SLC4A4 CDKN1A IL1A IL1B IL4R CX3CL1 CCL7 IL6 ADORA2B IL15RA RTP4 CSF1 TLR1 ATP2B1 INHBA P2RY2 LDLR TNFSF15 TLR3 RAF1 IL7R TNFRSF9 IL1R1 SLC1A2 OSM BDKRB1 KCNA3

Column: mmc1.docx-17-Gene
Genes (15): IL12B IL18R1 IL15RA IL2RB IL18 IL10 IL1R1 IL10RA IL6 IL1A IL1B IL15 IL4R IL18RAP IL7R
